Paper: PMC13719762
Gene lists read by software from the paper's tables and supplementary files (Rummagene). Names were converted to human gene symbols, whatever the organism studied; row order is not kept.

Column: v1.xml-Table_1-Gene
Genes (8): BCL10, BRAF, CD70, DTX1, IGLL5, MAP2K1, PLEC, TET2
